Gene lists read by software from the paper's tables and supplementary files (Rummagene). Names were converted to human gene symbols, whatever the organism studied; row order is not kept.

Genes (2349): AAAS, AAGAB, AAMP, AARD, ABCB10, ABCC8, ABCG4, ABCG8, ABHD12, ABHD14B, ABHD17A, ABHD17B, ABHD8, ABITRAM, ABL1, ABLIM2, ABTB2, ACACB, ACAD11, ACADS, ACADVL, ACAP1, ACE, ACKR3, ACOT11, ACRV1, ACSBG2, ACTG2, ACTL7A, ACTN3, ACTR1A, ACTRT1, ACTRT2, ACVR2B, ADAD1, ADAD2, ADAM11, ADAM21, ADAM29, ADAMTS1, ADAMTS15, ADAMTS20, ADAMTS7, ADAMTS9, ADAMTSL2, ADAMTSL4, ADAT2, ADCY10, ADCY4, ADGRB2, ADGRB3, ADGRD1, ADGRE5, ADGRF3, ADGRF5, ADH7, ADIPOR1, ADORA1, ADPRH, ADSS2, ADTRP, AFAP1L2, AFF1, AFF4, AGAP2, AGAP3, AGFG1, AGPAT1, AGPAT4, AGT, AGTR2, AHDC1, AHRR, AIF1, AK6, AKAP1, AKAP13, AKAP3, AKAP4, AKIP1, AKNA, AKT1S1, ALAD, ALDH1A3, ALDH1B1, ALDH3B1, ALDH7A1, ALDH9A1, ALDOA, ALDOB, ALG13, ALG8, ALKBH8, ALLC, AMER2, AMH, AMN1, AMOTL1, ANAPC13, ANAPC2, ANAPC4, ANAPC5, ANGPTL7, ANKAR, ANKEF1, ANKFY1, ANKLE1, ANKRD12, ANKRD27, ANKRD45, ANKRD53, ANKRD61, ANKRD63, ANKRD7, ANXA2, ANXA5, ANXA7, AP1M2, AP2M1, AP2S1, AP3D1, AP4M1, AP5B1, APBA3, APBB1, APCDD1, APEX2, APH1B, APOBEC4, APOH, APRT, AQP3, AQP7, AQP9, ARC, ARF3, ARF5, ARFGAP3, ARGLU1, ARHGAP26, ARHGAP39, ARHGEF1, ARHGEF10, ARHGEF11, ARHGEF12, ARHGEF15, ARHGEF17, ARHGEF2, ARHGEF39, ARHGEF40, ARK2C, ARL11, ARL13A, ARL14EP, ARL15, ARL2, ARL2BP, ARL5B, ARMC12, ARMC3, ARMC6, ARMCX6, ARPC4, ARPC5L, ARPP19, ARRB1, ARRDC1, ARRDC5, ART4, ASB13, ASB17, ASB2, ASB4, ASB6, ASH2L, ASL, ASPNAT, ASZ1, ATAD1, ATAD2B, ATAD5, ATF2, ATG10, ATG2A, ATG4D, ATMIN, ATOH8, ATP13A1, ATP13A2, ATP1A4, ATP2B1, ATP2C1, ATP8A2, ATP9B, ATXN10, ATXN3, AVP, AWAT2, AXDND1, AXL, AZI2, B4GALNT1, B4GALNT2, B4GALNT4, BACE1, BAD, BAG4, BAIAP2, BARHL1, BAX, BAZ1A, BAZ2A, BBS4, BBS5, BCAP29, BCAS2, BCAT2, BCL2, BCL2L1, BCL2L11, BCL2L12, BCL2L13, BCL2L14, BCL3, BCL6, BCL9L, BCO1, BCR, BDH1, BEAN1, BEND4, BEST1, BFSP1, BMP2, BMP2K, BNIP3, BOD1, BOLL, BOP1, BORA, BPNT2, BRD7, BRDT, BRF1, BRI3, BSCL2, BTBD16, BTF3L4, BTG1, C1QBP, C1QL1, C1QTNF7, C8G, CAAP1, CAB39L, CABLES1, CABYR, CACNA1A, CACNA1I, CACNA2D1, CACUL1, CAD, CADPS, CALCOCO1, CALCOCO2, CALM2, CALML3, CALN1, CAMK1G, CAND2, CANT1, CAPN11, CAPN15, CAPN6, CAPSL, CAPZA3, CAPZB, CARF, CARS1, CASKIN2, CASR, CAST, CATSPER1, CATSPER3, CATSPER4, CATSPERD, CBLB, CBLN2, CBR4, CBX7, CC2D1A, CCDC116, CCDC120, CCDC137, CCDC146, CCDC148, CCDC15, CCDC150, CCDC154, CCDC157, CCDC159, CCDC169, CCDC170, CCDC175, CCDC178, CCDC183, CCDC185, CCDC25, CCDC27, CCDC28A, CCDC28B, CCDC30, CCDC33, CCDC38, CCDC42, CCDC54, CCDC6, CCDC60, CCDC63, CCDC66, CCDC70, CCDC73, CCDC81, CCDC85C, CCDC9, CCDC92, CCER1, CCIN, CCND3, CCNK, CCNL2, CCRL2, CD276, CD302, CD38, CD81, CDA, CDC123, CDC14A, CDC14B, CDC25C, CDC27, CDC42, CDC42EP1, CDC42EP4, CDC42SE2, CDC73, CDCA5, CDH1, CDK14, CDK5, CDK5R1, CDKN2D, CDS1, CEACAM18, CEBPB, CELF3, CELF4, CELF6, CENPB, CENPN, CEP112, CEP162, CEP170, CEP19, CEP20, CEP41, CEP43, CEP57, CEP78, CEP95, CERK, CETN3, CFAP100, CFAP206, CFAP221, CFAP36, CFAP45, CFAP53, CFAP58, CFAP77, CFHR1, CFTR, CGN, CGNL1, CHCHD7, CHD2, CHD5, CHEK2, CHIT1, CHMP1A, CHMP2B, CHMP4B, CHMP7, CHN1, CHN2, CHP2, CHPF, CHRNA5, CHTF18, CHTOP, CIAO1, CIB4, CIC, CILK1, CILP, CILP2, CIMAP1A, CIMAP1C, CIMIP2A, CIMIP4, CITED2, CLASRP, CLCN1, CLDN11, CLDN15, CLDND1, CLDND2, CLEC18A, CLEC3B, CLEC4G, CLIC3, CLINT1, CLIP4, CLMN, CLTB, CLU, CLVS2, CMIP, CMPK2, CMTM1, CNBD2, CNBP, CNGA4, CNIH1, CNNM3, CNOT4, CNPY3, CNTD1, CNTLN, CNTROB, COBL, COBLL1, COIL, COL13A1, COL20A1, COL5A3, COL6A1, COMP, COPE, COPS3, COPS5, COPS6, COPZ1, COQ10A, COQ4, COX6B2, COX7A1, COXFA4L2, CP, CPA5, CPLX1, CPNE5, CPSF4L, CPT1C, CPXCR1, CREB3L4, CREM, CRLS1, CROCC, CRTAC1, CRTAM, CRTC1, CRYM, CS, CSDC2, CSE1L, CSNK1G1, CSNK2A2, CSNK2A2IP, CSPP1, CSRNP3, CST8, CTAG2, CTDNEP1, CTDP1, CTDSPL, CTDSPL2, CTIF, CTSF, CTSO, CTTN, CTTNBP2NL, CTU2, CUL3, CUL9, CXADR, CXCL12, CXXC5, CYB5D2, CYB5R4, CYLC1, CYLC2, CYP2U1, CYTL1, CYYR1, DAAM1, DAAM2, DAB2IP, DACH1, DACT2, DAGLB, DAP, DAZAP1, DBF4, DBP, DBT, DCAF17, DCPH1, DCST1, DCST2, DCTD, DCTPP1, DCUN1D4, DDI1, DDR1, DDRGK1, DDX17, DDX18, DDX20, DDX27, DDX3X, DDX41, DDX6, DENND1B, DENND2B, DENND3, DENND5B, DENR, DERL3, DFFA, DGAT2, DGKH, DGKK, DHCR24, DHFR, DHH, DHX40, DIDO1, DIO2, DIP2A, DIRAS2, DKC1, DLG2, DLGAP4, DLX3, DLX6, DMAC2L, DMBX1, DMC1, DMRTB1, DMRTC1B, DMWD, DNAAF11, DNAAF19, DNAAF3, DNAH2, DNAH3, DNAJA4, DNAJB12, DNAJB7, DNAJC18, DNAJC21, DNAJC27, DNAJC5, DNAJC5B, DNAL1, DNM1, DNMT1, DNMT3A, DOCK1, DOCK6, DOK3, DOK7, DPEP1, DPF2, DPYSL3, DPYSL5, DR1, DRC5, DSN1, DSTYK, DUS2, DUS3L, DUSP1, DUSP12, DVL3, DXO, DYNC1LI2, DYNC2H1, DYNLL1, DYRK4, DZANK1, DZIP1L, E2F1, E2F4, E2F5, E4F1, EAF2, EARS2, EBNA1BP2, EBPL, EDA, EDEM2, EDF1, EEF1E1, EEFSEC, EEIG1, EFCAB12, EFCAB9, EFHB, EFHC2, EFNB1, EFR3A, EFTUD2, EGF, EGR1, EGR3, EHBP1, EIF2A, EIF3C, EIF3D, EIF3H, EIF4EBP1, EIF4EBP2, EIF5A, EIF5B, ELAC1, ELF4, ELL, ELL2, ELMOD2, ELN, ELOVL2, EMC1, EMC10, EML2, ENDOV, ENKUR, ENOX1, ENOX2, ENPP4, ENTREP1, EP300, EP400, EPAS1, EPB41, EPB41L3, EPC2, EPCAM, EPG5, EPHX4, EPPIN, EPS15L1, EPS8L1, EQTN, ERCC3, ERICH3, ERICH6, ERICH6B, ERLN, ERMARD, ERP29, ESPL1, ESR1, ESRP2, ESRRB, ESYT1, ESYT3, ETFA, ETFDH, EVA1B, EVC2, EXOC6B, EXOG, EXOSC3, EXTL2, EYA3, EZR, F11, F11R, FAAP100, FAAP20, FABP12, FABP9, FAIM, FAM110A, FAM114A1, FAM131B, FAM131C, FAM133B, FAM135A, FAM135B, FAM151B, FAM161A, FAM167A, FAM170A, FAM170B, FAM180A, FAM184B, FAM187B, FAM216A, FAM217A, FAM219A, FAM219B, FAM221A, FAM222A, FAM227B, FAM228B, FAM229A, FAM24A, FAM3B, FAM50B, FAM53A, FAN1, FASN, FASTKD1, FASTKD2, FASTKD3, FBRSL1, FBXL13, FBXL19, FBXL22, FBXL4, FBXL5, FBXL6, FBXO11, FBXO24, FBXO27, FBXO36, FBXO9, FBXW11, FBXW5, FCF1, FCHSD1, FCRLA, FCSK, FDX1, FER1L5, FGD2, FGD6, FGFR1OP2, FGL2, FHAD1, FHDC1, FHL3, FHL5, FIBCD1, FIS1, FIZ1, FKBP10, FKBP1A, FKBP4, FKBP9, FKBPL, FLAD1, FLI1, FLII, FLYWCH1, FNBP4, FNDC5, FNDC8, FNIP1, FNTB, FOXE3, FOXJ1, FOXJ2, FOXN3, FOXP4, FOXRED2, FRAT1, FRMD8, FRS3, FSCB, FSIP1, FSTL3, FTMT, FTO, FTSJ1, FURIN, FUZ, FYCO1, FYRD1, G2E3, GAA, GAB1, GABARAP, GABARAPL1, GABBR1, GABBR2, GABRA4, GABRA5, GAD2, GALNS, GALNT10, GALNT18, GALNTL5, GAPDHS, GAR1, GARIN1B, GARIN2, GARIN3, GARIN4, GARIN5A, GARIN5B, GART, GAS7, GATA1, GATA4, GATM, GCC1, GCDH, GDAP1, GDAP2, GDPD5, GEMIN6, GFPT1, GFRA2, GGA1, GGA2, GGH, GGN, GGPS1, GID4, GIGYF1, GINS2, GJA1, GJB2, GK2, GLIPR1L1, GLIS2, GM2A, GMDS, GML, GMPS, GNA11, GNA12, GNAI3, GNAL, GNPDA1, GNPDA2, GNPNAT1, GOLGA2, GOLGA3, GOLGB1, GOT1L1, GPAA1, GPATCH2, GPATCH3, GPD2, GPER1, GPKOW, GPR137, GPR146, GPR15, GPR179, GPR180, GPR37, GPRC5C, GPX6, GRAMD1B, GRIN2C, GRK5, GRM1, GRM7, GRSF1, GRTP1, GSC2, GSE1, GSG1, GSTM1, GSTO2, GSTT1, GSTT4, GTF2A1L, GTF2H4, GTF3C5, GTPBP3, GZF1, H1-1, H1-6, H1-7, H2AB1, H2AC15, H2AC21, H2AC4, H2AP, H2AX, H2BC14, H4C9, HACL1, HADH, HAGH, HAP1, HAPLN4, HAS1, HAUS1, HAUS3, HAUS4, HCAR1, HCFC1, HCFC2, HCN3, HDAC2, HDAC4, HDLBP, HEATR4, HEATR5A, HECTD2, HELZ2, HERC4, HES6, HIGD2A, HIP1, HIPK4, HIVEP1, HK1, HMGB4, HMGCR, HMGXB3, HMGXB4, HMOX2, HNRNPDL, HNRNPH3, HNRNPL, HNRNPUL1, HOXD4, HPCA, HRAS, HRH3, HS1BP3, HS6ST1, HSBP1L1, HSF1, HSF5, HSFY2, HSP90AB1, HSPA12B, HSPA13, HSPE1, HYAL2, HYAL4, HYCC1, HYDIN, HYI, IARS2, ICA1, IDS, IER5L, IFNA4, IFNAR2, IFT122, IFT172, IFT20, IFT38, IFT43, IFT52, IFT54, IFT74, IFT81, IGDCC4, IGFBP2, IGSF9, IGSF9B, IHO1, IL11, IL16, IL1RAP, IL31, IL3RA, ILF3, IMMP2L, IMP3, ING3, INHA, INO80, INO80B, INSC, INTS10, INTS8, INTS9, IPO4, IPO7, IQCF3, IQCF5, IQGAP2, IQGAP3, IRAK1BP1, IRF2BP2, IRF6, IRGQ, IRS2, ISYNA1, ITGA1, ITGB1BP1, ITGB3BP, ITGB5, ITIH2, ITPKB, ITSN1, IZUMO1, IZUMO2, IZUMO3, JADE1, JAK3, JARID2, JDP2, JHY, JPH4, JSRP1, JUP, KANK2, KANSL1L, KARS1, KAT2B, KAT7, KBTBD3, KBTBD4, KBTBD6, KCNAB3, KCNC3, KCND3, KCNE3, KCNJ9, KCNK2, KCNQ2, KCNQ4, KCNU1, KCTD1, KCTD20, KDM1B, KDM2B, KDM7A, KDSR, KIF13B, KIF17, KIF1C, KIF2B, KIF3B, KIF5C, KIF9, KIFAP3, KIFC2, KIFC3, KLB, KLF11, KLF17, KLF6, KLHDC2, KLHL10, KLHL17, KLHL25, KLHL41, KLHL7, KLKB1, KLRG1, KRT73, KRT8, L3MBTL2, LAMA2, LAMC1, LAMP5, LANCL2, LAPTM4A, LARP1, LARP1B, LASP1, LCN2, LEF1, LELP1, LEMD1, LETMD1, LGALS3BP, LGMN, LHB, LHFPL2, LHX2, LHX8, LIAS, LIFR, LIMK2, LIMS2, LIN28B, LINS1, LMF2, LMNTD1, LMNTD2, LONP2, LPAR1, LPAR3, LPCAT4, LPIN1, LPIN3, LRAT, LRATD1, LRCH3, LRG1, LRP1, LRP12, LRP2BP, LRR1, LRRC14, LRRC18, LRRC28, LRRC34, LRRC37A, LRRC43, LRRC46, LRRC52, LRRC56, LRRC71, LRRC74A, LRRC8B, LRRC8C, LRRC8D, LRRIQ4, LRRN1, LSM14B, LTA4H, LTBR, LUC7L3, LY6E, LYSET, LYZL1, LYZL4, LYZL6, LZIC, LZTR1, MAB21L3, MACROH2A1, MADD, MAFA, MAK, MALSU1, MAN2B1, MANF, MAP1LC3A, MAP2K6, MAP3K12, MAP3K3, MAP3K5, MAP4, MAP4K2, MAP4K3, MAP6, MAP7D2, MAPK10, MAPK11, MAPK7, MARCKSL1, MARF1, MARVELD2, MAS1, MAST3, MASTL, MAT2B, MATN2, MATR3, MAU2, MAVS, MBD1, MBD3L1, MBIP, MBTPS1, MCCC2, MCM2, MCM3, MCM6, MDC1, MDH2, MDM2, ME1, ME2, MED12L, MED23, MED24, MED7, MEF2C, MEF2D, MEGF6, MEGF8, MEGF9, MEI4, MEIS3, MEN1, MESP2, METTL13, METTL25, METTL5, METTL9, MFAP3L, MFF, MFN2, MGAM, MGARP, MGAT2, MGAT4A, MGAT4C, MGLL, MIA3, MICAL3, MICALL1, MID1IP1, MIIP, MIMS1, MIMS2, MIS18BP1, MKNK2, MKRN2, MLF1, MLF2, MLX, MMACHC, MMEL1, MMP11, MMP28, MNMIP1, MOB4, MON2, MORC3, MORN3, MORN4, MOSPD1, MOV10, MPHOSPH9, MPND, MPP3, MPV17, MPV17L, MPZ, MPZL1, MR1, MRM2, MROH5, MROH7, MROH9, MRPL14, MRPL16, MRPL17, MRPL28, MRPL42, MRPL9, MRPS10, MRPS12, MRPS14, MRPS15, MRPS2, MRPS23, MRPS27, MS4A13, MS4A14, MS4A5, MSANTD1, MSH5, MSS51, MTFMT, MTFR1L, MTHFD2, MTM1, MTMR7, MUL1, MUS81, MVK, MXD1, MYBBP1A, MYCBP, MYCBP2, MYCBPAP, MYCL, MYH15, MYH9, MYL1, MYL10, MYL11, MYL9, MYLIP, MYO18B, MYO19, MYO1E, MYO5A, MYO7A, MYO9B, MYRF, MYT1, MYT1L, N4BP2L2, N4BP3, NAB2, NABP1, NACA, NACC1, NADK2, NAE1, NAGS, NANS, NAPA, NAPEPLD, NAPRT, NARF, NAT10, NAT14, NATD1, NAV3, NBAS, NBN, NCF4, NCK1, NCKAP1L, NCOA5, NCOR2, NDC1, NDFIP2, NDOR1, NDRG1, NDRG3, NDUFA13, NDUFA5, NDUFB9, NDUFC2, NDUFS6, NDUFV1, NECAB3, NECAP2, NECTIN2, NECTIN4, NEDD4, NEFH, NEIL1, NEK10, NEK7, NEK9, NETO2, NFE2L3, NFIC, NFKBIB, NFKBIL1, NFS1, NGDN, NHEJ1, NHS, NID1, NIM1K, NINJ1, NIPSNAP3A, NKAPL, NLE1, NMD3, NMT1, NOC4L, NOL4, NOL6, NOP10, NOSIP, NOTCH1, NOXRED1, NPDC1, NPEPL1, NPHP4, NPL, NQO2, NR1H2, NR3C1, NR5A1, NRM, NSMAF, NSRP1, NSUN6, NT5C1B, NT5DC2, NT5M, NTHL1, NTN3, NUCKS1, NUDCD1, NUDT18, NUMA1, NUMB, NUP133, NUTM1, NXF1, NXF2, NXN, NXPE3, OAZ3, ODAD4, ODF1, ODF2L, OPLAH, OPRL1, ORAI2, ORC6, OS9, OSBP2, OSBPL10, OSCAR, OSGEP, OSGEPL1, OSR2, OTUB2, OTUD4, OXNAD1, OXR1, P2RX4, PABIR3, PABPC1, PACSIN2, PADI2, PAIP2, PAK1IP1, PALS1, PAN3, PAPOLB, PAPSS1, PAQR9, PARP1, PARVA, PATL1, PAX3, PAX5, PAX9, PAXIP1, PBDC1, PBRM1, PCCA, PCGF1, PCK1, PCK2, PCNX3, PCSK1N, PCSK4, PCTP, PDCD4, PDCD6, PDE1A, PDE2A, PDE4A, PDGFA, PDILT, PDLIM3, PDZD9, PDZK1, PDZK1IP1, PEBP4, PEG10, PER1, PET100, PEX11G, PEX12, PEX13, PEX19, PEX3, PFAS, PFN3, PGAM2, PGBD5, PGK2, PGP, PGRMC1, PGRMC2, PGS1, PHB2, PHC1, PHC3, PHF1, PHF12, PHF13, PHF2, PHF3, PHIP, PHLPP1, PHOSPHO2, PHRF1, PHYHIPL, PI15, PIAS4, PICALM, PIEZO2, PIGF, PIGL, PIGQ, PIGS, PIGX, PIK3C2A, PIK3C2B, PIK3R1, PIM1, PITPNB, PITPNM2, PITX2, PIWIL1, PKD1, PKD2L2, PKIB, PKIG, PKN1, PLA2G10, PLA2G2C, PLAC8L1, PLAT, PLB1, PLBD1, PLBD2, PLCB2, PLCD1, PLCD3, PLCZ1, PLD4, PLEC, PLEKHD1, PLEKHJ1, PLEKHM1, PLEKHO1, PLIN3, PLIN4, PLOD3, PLPP1, PLPP7, PLPPR5, PLXNA1, PMFBP1, PMIS2, PMM2, PMS1, PNKD, PNKP, PNMA1, PNPLA3, PNPLA6, POC1B, POC5, POLA2, POLD2, POLDIP3, POLE, POLR1D, POLR1F, POM121, POMK, PORCN, POU6F2, PP2D1, PPARD, PPDPF, PPFIA2, PPHLN1, PPIF, PPIG, PPIL4, PPIL6, PPM1J, PPP1CB, PPP1R11, PPP1R16A, PPP1R18, PPP1R21, PPP1R26, PPP1R37, PPP1R3E, PPP1R42, PPP1R8, PPP2R1B, PPP2R5B, PPP3CB, PPP4R4, PPWD1, PRAME, PRAMEF12, PRDM15, PRDX5, PRDX6, PRELP, PRKAB2, PRKAR2A, PRKCQ, PRKD2, PRM2, PRMT7, PROCA1, PROSER3, PROX2, PRPF3, PRPF6, PRR19, PRR22, PRR27, PRR30, PRR32, PRRC2A, PRSS35, PRSS37, PRSS48, PRSS54, PRSS55, PRSS58, PSAT1, PSD, PSIP1, PSMA6, PSMB4, PSMC3IP, PSMD14, PSMD5, PSMD6, PSMG2, PSTPIP1, PTBP1, PTCD2, PTCD3, PTCH1, PTDSS1, PTDSS2, PTEN, PTOV1, PTPA, PTPN11, PTPN20, PTPRE, PTRH1, PTTG1IP, PURA, PUS10, PWWP3B, PXDC1, PXK, PXN, PYGB, PYGL, PYM1, PZP, RAB1A, RAB1B, RAB21, RAB26, RAB2B, RAB36, RAB3IL1, RAB5B, RAB8B, RABEP1, RABEP2, RABL6, RAD23A, RAD50, RAD51, RAD51AP1, RAD9A, RADIL, RAI14, RALGAPB, RALGPS2, RANBP10, RAPGEF2, RARRES2, RASA2, RASGEF1B, RASL10A, RASL10B, RASSF1, RBBP5, RBL2, RBM17, RBM19, RBM26, RBM45, RBM7, RBMS2, RBMXL1, RBP4, RCAN1, RCAN3, RCN2, RDX, REEP2, RELT, RERGL, RETSAT, REXO1, RFESD, RFFL, RFX4, RGS12, RGS3, RGS6, RGSL1, RHBDD1, RHBDF2, RHEB, RHNO1, RHOD, RHOG, RHPN2, RIMS2, RIN1, RLF, RMDN2, RMI1, RMND5B, RNASEH2B, RND3, RNF115, RNF133, RNF135, RNF139, RNF141, RNF146, RNF148, RNF151, RNF166, RNF180, RNF187, RNF25, RNF26, RNF44, RNF5, RNFT1, RNPEPL1, ROCK2, ROPN1, RP2, RPAP1, RPF2, RPGRIP1L, RPL10L, RPL39L, RPL7L1, RPN2, RPP38, RPRD2, RPS2, RPS21, RPS6KA1, RRBP1, RRP9, RSPH14, RSPH6A, RSPH9, RSPO1, RSRC2, RSRP1, RSU1, RTKN, RTKN2, RTN3, RTN4RL1, RUFY3, RWDD2A, RYK, S1PR2, S1PR4, SACM1L, SAMD12, SAMD14, SAMD15, SAMD5, SAP30, SART1, SART3, SATL1, SAXO1, SAXO6, SBF2, SBK1, SBNO1, SC5D, SCAF4, SCAMP3, SCAMP5, SCARB1, SCMH1, SCNN1A, SCP2D1, SCRN2, SDC4, SDF2L1, SDK2, SDR39U1, SEC14L4, SEC23B, SEC24A, SEC24B, SEC24C, SEL1L2, SEMA3G, SENP7, SEPHS2, SERPINE2, SERTAD1, SESN2, SEZ6L2, SF3A3, SF3B5, SFRP1, SFT2D3, SGF29, SGMS1, SGMS2, SGSM1, SGTA, SH2B3, SH2D7, SH3BGRL3, SH3BP5L, SH3GLB1, SH3TC2, SHANK2, SHANK3, SHB, SHCBP1, SHKBP1, SHMT1, SIDT2, SIK2, SIK3, SIL1, SIM1, SIN3A, SIPA1L2, SIPA1L3, SIRPA, SIRT2, SIRT5, SIX4, SKI, SKIL, SLC12A5, SLC13A4, SLC14A2, SLC16A2, SLC16A6, SLC16A7, SLC17A6, SLC17A9, SLC22A14, SLC22A5, SLC25A10, SLC25A11, SLC25A18, SLC25A3, SLC25A30, SLC25A31, SLC25A33, SLC25A37, SLC25A38, SLC25A41, SLC25A45, SLC25A48, SLC26A8, SLC27A6, SLC2A1, SLC2A10, SLC2A6, SLC33A1, SLC35B2, SLC35F2, SLC35G3, SLC36A1, SLC38A4, SLC39A11, SLC39A14, SLC39A3, SLC44A5, SLC47A1, SLC51A, SLC5A5, SLC5A6, SLC66A2, SLC6A6, SLC75A1, SLC7A11, SLC7A5, SLC7A8, SLC8A2, SLC9A1, SLC9A5, SLCO2B1, SLIRP, SLIT3, SLTM, SMAD6, SMARCAD1, SMARCD2, SMCP, SMG7, SMIM10L2A, SMIM20, SMIM23, SMO, SMOC2, SMPD2, SMPX, SMYD5, SNAPC5, SNCA, SNCAIP, SNRK, SNRNP25, SNRNP40, SNRPA, SNRPC, SNTA1, SNTB2, SNTG1, SNX1, SNX10, SNX12, SNX27, SNX4, SNX6, SNX7, SOD3, SORBS2, SOX1, SOX17, SOX18, SOX5, SOX8, SOX9, SP3, SPACA1, SPACA3, SPACA4, SPACA7, SPAG4, SPAG6, SPAM1, SPANXN4, SPATA1, SPATA18, SPATA19, SPATA2, SPATA21, SPATA22, SPATA24, SPATA25, SPATA3, SPATA31F3, SPATA4, SPATA45, SPATA7, SPATA9, SPATC1L, SPCS2, SPDYA, SPESP1, SPG7, SPHK2, SPHKAP, SPINT1, SPINT2, SPIRE2, SPMAP2, SPMIP10, SPMIP8, SPO11, SPOCK2, SPPL2C, SPSB1, SPTAN1, SPTBN4, SPZ1, SQSTM1, SRD5A3, SREBF1, SSBP1, SSBP3, SSH3, SSX2IP, ST8SIA3, STAM2, STAMBPL1, STARD10, STAT5A, STEAP3, STIM2, STK16, STK24, STK36, STPG1, STPG3, STRA6, STRC, STRN3, SUB1, SUCO, SUGP2, SUMF1, SUN1, SUN5, SUSD4, SV2A, SWI5, SWT1, SYCE1L, SYCE2, SYCP3, SYNE2, SYNE3, SYNGR1, SYNGR2, SYNM, SYP, SYT10, SYVN1, SZRD1, TAFA3, TANGO6, TAPBPL, TARDBP, TAS1R3, TBATA, TBC1D10A, TBC1D10C, TBC1D20, TBC1D21, TBC1D22B, TBC1D31, TBL1XR1, TBX2, TCERG1, TCF12, TCF3, TCP11X2, TDRD5, TECR, TEKT1, TEKT2, TEKTL1, TENM4, TERF1, TERT, TET2, TET3, TEX13A, TEX2, TEX26, TEX29, TEX35, TEX36, TEX38, TFDP1, TFIP11, TFR2, TGFA, TGFB1I1, TGFBI, TGFBR3, TGS1, THAP1, THAP3, THAP6, THAP7, THOC6, THOC7, THUMPD2, THYN1, TIAM2, TIMM13, TIMM22, TIMP3, TIPRL, TJAP1, TLCD3B, TLL2, TLN1, TLN2, TM9SF2, TM9SF4, TMA16, TMC5, TMC6, TMC7, TMCO2, TMED8, TMEM100, TMEM106B, TMEM11, TMEM119, TMEM176A, TMEM179, TMEM184A, TMEM185B, TMEM190, TMEM202, TMEM209, TMEM210, TMEM216, TMEM218, TMEM223, TMEM225, TMEM232, TMEM236, TMEM247, TMEM256, TMEM258, TMEM38A, TMEM40, TMEM43, TMEM51, TMEM52, TMEM53, TMEM63C, TMEM67, TMEM74B, TMEM94, TMEM95, TMIGD3, TMOD1, TMOD2, TMPO, TMPRSS7, TMSB15A, TMSB4X, TNFRSF1A, TNFRSF9, TNIP1, TNIP2, TNNI1, TNP1, TNP2, TNPO2, TOMM20L, TOP3A, TOPAZ1, TOPBP1, TOPORS, TOR1B, TPGS1, TPI1, TPO, TPPP2, TPRN, TPTE, TRAK1, TRAM1, TRAPPC11, TRIM13, TRIM16, TRIM17, TRIM24, TRIM35, TRIM36, TRIM41, TRIM42, TRIM54, TRIM69, TRIM9, TRIML1, TRIOBP, TRIP12, TRIT1, TRMT61A, TRMU, TROAP, TRPM4, TRPT1, TRRAP, TSC22D4, TSGA10, TSGA13, TSHZ3, TSKS, TSPAN17, TSPAN33, TSPAN5, TSPYL2, TSSC4, TSSK3, TSSK4, TST, TTC1, TTC22, TTC23L, TTC38, TTC39A, TTF1, TTI2, TTLL10, TTLL12, TTLL7, TTLL8, TTLL9, TTPAL, TTYH1, TTYH2, TTYH3, TUBA8, TUBB3, TUBB4B, TUBB6, TULP2, TVP23B, TWSG1, TXK, TXNDC2, TXNDC8, TXNL4A, TYW1, UBA2, UBALD1, UBAP1L, UBE2F, UBE2G1, UBE2G2, UBE2J1, UBE2M, UBE2T, UBE4B, UBL4B, UBQLN3, UBQLN4, UBXN10, UBXN6, UCHL1, UCHL3, UCP2, UGP2, UNC50, UNC5B, UNC80, UNKL, UPF1, UPF2, UPF3B, UQCC1, UQCR11, URM1, UROD, USP1, USP15, USP19, USP20, USP25, USP30, USP34, USP39, USP44, USP50, USP7, USP8, UTF1, UTS2B, UVRAG, VAMP1, VAMP2, VARS1, VASH2, VAV3, VEGFA, VIL1, VIM, VIPAS39, VPS18, VPS29, VPS33A, VPS4B, VPS50, VPS52, VWA3A, VWA5B1, WDR1, WDR13, WDR18, WDR20, WDR33, WDR35, WDR45B, WDR7, WDR70, WDR75, WDR90, WDR93, WEE1, WFDC1, WFIKKN2, WFS1, WIPI1, WRAP73, WSB2, XAB2, XKR4, XPO1, XPR1, YAF2, YBX3, YEATS4, YIPF6, YRDC, YWHAG, ZAN, ZBBX, ZBED4, ZBTB14, ZBTB33, ZBTB6, ZBTB7A, ZBTB7B, ZC3H10, ZC3H4, ZC3H7A, ZC3H8, ZC3HAV1L, ZCCHC13, ZCCHC17, ZCCHC18, ZCCHC24, ZDHHC11, ZDHHC12, ZDHHC17, ZDHHC19, ZDHHC21, ZDHHC7, ZDHHC8, ZFAND2A, ZFAND5, ZFAND6, ZFHX3, ZFHX4, ZFP3, ZFP37, ZFP57, ZFR2, ZFTRAF1, ZFYVE21, ZFYVE27, ZKSCAN3, ZMIZ1, ZMYND12, ZMYND19, ZNF106, ZNF112, ZNRF4, ZSCAN10, ZSCAN18, ZSCAN2, ZSWIM3, ZSWIM4, ZWILCH, ZXDC, ZYX
Column: 41598_2022_25826_MOESM11_ESM.xlsx-diff_p0_05_3weeks-STRING
Caption: of differentially expressed genes (DEGs) in the 3-weeks age group is 3131 compared to **2**  Supplementary Table 2

Paper: PMC9744869 (part 4 of 4)
